Paper: PMC3535723
Source: Rummagene, which extracts columns of genes from supplementary tables. Genes are given as human symbols even where the study used another organism, and not in the table's order.

Column: 1471-2164-13-S8-S20-S2.xlsx-suppl_file2_txt-Unnamed_2
Caption: corresponding gold standards for the terms "apoptosis" and "hypertension" (see additional files 1 and **2**)  Additional file 2False-positive genes retrieved by querying "hypertension" with GLAD4U. This table shows all genes retrieved by GLAD4U with the query "hypertension" that were not among the gold standards. The table presents the rank and score of these genes and all the retrieved supporting publications  Click here for file
Genes (1831): IL15RA, ACTA1, EHD3, BCL11A, PDGFD, IL5RA, SDHD, HSD3B2, ABCC1, CACNA1D, THBS2, PLD2, UTS2R, CD226, ACTN4, SLC6A6, IL10RB, HGFAC, SCG5, SFRP2, FGF10, ANGPT1, COL23A1, NCOR2, XPNPEP1, PCNA, ADH1B, ATL1, PSMB10, LARGE2, TRAK2, ABCB11, FABP4, IL7, TBX5, SH3BGR, SLC9A8, TRPC3, EXOC4, RARA, HDAC1, SERPINB1, TNFAIP3, SLC22A2, NRP1, KIF5A, LMX1A, HLA-B, NPPA, FAM13A, MYOC, FCGR1A, MEF2D, PITRM1, VEGFB, CPT1A, NISCH, HEXIM2, CYB561, FHL1, ENPEP, AVPR2, SHMT1, FASLG, TGFB2, FGG, SLC9A2, ID2, TCF7, CYP2E1, EGF, SLC6A13, GPA33, MAP2K6, ALPL, SFTPB, CYP19A1, APLNR, PRKG1, LCAT, RNPEPL1, SLC4A2, SH2B3, SP1, WNT3, ITM2C, HS3ST3A1, AKAP12, SLC27A4, CDKN1C, GOSR2, WNK2, SLC2A1, LIPE, TNC, SORL1, CCDC91, LLGL2, SPTBN5, PTGDS, H6PD, LRP2, RELA, ZNF831, NPC1, CDYL2, SLC2A9, CNTNAP5, HSD11B2, GNB2, NOTCH1, MPC2, CDC123, JMJD1C, FOXL1, INPP5B, COMT, F2R, CTSB, PCSK9, PROP1, ZDHHC1, BMPR1A, TSC1, JAK3, TGFB1, SLC36A1, FH, CSF3, ALDH1L1, AGAP3, MTARC2, ROCK2, CIMAP1B, CCL5, APEX1, SSTR3, NIP7, C4BPA, SLC1A7, FGF21, RARG, NRG1, PIGQ, ADAD1, OSGIN1, HIF1A, FOLR1, RARB, TAFA4, MSRA, GAPDH, HBS1L, ZSCAN25, PCSK2, TNFSF14, GRK5, GNB5, AR, IFNA1, GAA, NUF2, PKHD1, USP37, ID1, PLAUR, P2RX6, SULT1E1, FIG4, PIK3CG, ADCY6, NGB, RNASE3, GFRA1, CLDN4, DYNLT1, MERTK, P2RY12, PAK1, ZNF652, NOX3, MLXIPL, TLR4, CDKN2B, NFKBIL1, ESR1, LRP6, GNA13, TSHZ2, EMC8, SLIT3, GP1BA, KCNS3, NTAN1, ANGPTL3, TRAPPC9, PER2, HNF1B, CALCA, EPHX2, IL7R, GHRHR, GPR160, RUNX1, NR1H2, ALOX12, HP, EMILIN2, VCL, CDH1, GUCY1A1, IL21R, ZSWIM2, DNAJC6, CLDN3, NPHS1, IRS1, CD40LG, PRF1, ROCK1, PTGES, RTKN, ACE2, DRD4, KDM5B, AQP2, ENG, RET, IL2RB, ERBB3, MIF, VHL, RNF145, USP33, MAPK14, COL1A1, ADRA2A, FZD1, BGLAP, HMGCS2, ABI2, NCOA1, TAF4, UFSP2, TNFRSF1B, SLC9A5, PSRC1, CITED2, GSTM2, ALOX15B, IL2RA, IL12RB1, MEF2A, SIX5, IL1B, ADAMTS16, CBX3, GC, TRPC6, MPL, KCNJ12, PPOX, GHSR, FGA, CALM1, VTA1, ACSM2B, RFX1, FCGR3A, MFN2, UAP1, IL4, IER3, SLC7A2, PPARGC1A, GNAS, GIP, CES3, THBD, NFKB1, NNMT, ACVR2A, NLRP3, SLCO1B1, BBS4, CST3, PRKCQ, DUOX1, TGFBR1, F2, FHL2, GNG11, WFS1, TBX19, MACROD2, UCP3, SHBG, ATP6AP2, FGF1, PKD1, DIO3, CHEK2, PI3, SFRP4, GNB1, ELP1, FAAH, DOCK1, PYY, ACKR5, SLC7A9, CFAP251, CASP8, HMGCR, DIO2, SRSF5, PRKCE, GNAI3, FMO3, CHGA, NFKB2, NPHS2, GCGR, ADORA1, FSD2, NAGLU, ELN, SMAD4, RTKN2, PEBP1, TOLLIP, ZNF365, XPA, SLC2A5, CYP4A22, CUL5, VAMP8, TRIM37, GCKR, FGD5, IRF5, AP1M2, CLEC16A, ROPN1, RAF1, HEY1, SLC34A2, ACYP2, PLCB3, KCNJ2, HFE, ACSS1, ANXA5, MSR1, ATP5PF, BBS2, GPR25, KCNJ10, RBAK, ITGA2B, HTR1A, CAMLG, FLNA, XDH, C3, TCIRG1, MYH7, PLD3, ANXA2, DCTN5, CCDC141, TFAP4, CLIC4, CASP9, SLC6A11, ADA, ANKK1, SCG2, IL18R1, DAW1, PLAGL1, RCSD1, MKS1, SUCNR1, UBA1, F8, PDF, KCNJ6, CFH, HMOX2, ECE2, MRTFB, F2RL1, ARRB2, TUBB2A, CAPN11, DDIT3, SOX30, ITGB2, DRD3, TRPM7, VNN1, SERPINA3, EIF2AK1, NEDD4, TERF2, NOS1AP, JAZF1, HTR3E, PPP3CA, UGGT2, XCL1, LRP5, TRPV4, AQP8, KCNJ9, TACR3, POLR1D, SS18L1, KLB, GYS1, EIF4H, UCN, TNFAIP1, GNPDA2, GSTM5, ARSA, ACADS, ACOT7, AS3MT, NEDD4L, SYNPO, KCNJ13, ADIPOR1, TRPV6, KCNMB2, NPY5R, FMN2, MAF, CA7, H3C15, PRKACA, PCK1, IVD, CLDN1, POFUT2, EFNB2, BAK1, UMOD, MMP1, TRIP10, DRP2, CFLAR, SGK3, TMEM67, BMP1, ZC3H3, ULK3, DMPK, PPP1R12A, NOX1, CHUK, VDR, BMP4, CAMK2G, TYMS, KALRN, CACNA1C, CFL1, UBP1, SLC24A4, BMP8A, DDAH2, LIPC, TNNT2, AK3, CAPG, IGF2BP2, CDC25B, NPR1, UHRF1, HCST, ENOSF1, PAX2, PMS2, SLC1A4, HSPA1L, UTS2, ZBED8L, FABP2, GNRH1, COL6A3, SLC10A1, AVP, SLCO2A1, CYB5B, TMEM39A, CYP24A1, PGR, PLA2G1B, PFKP, RETNLB, RLN2, SCAMP2, SLC9A1, CTH, RABGAP1L, DUOX2, CCDC86, GSTP1, TLR2, ACTC1, TIMP1, CNR2, PGF, NAT8, UTS2B, M6PR, TPM4, SLC1A6, MPZL1, F11R, MYLK, FN1, CCN4, MITF, CTSC, TNFRSF4, TNNT1, ADH7, ACTA2, ACTR8, MAT1A, GLA, PHOX2A, DBH, ERRFI1, PRMT5, BHMT, HLA-DQA2, SATB2, UCP1, PTTG1IP, INHBA, MME, PXDN, P2RY2, ZNF607, LZTR1, MVK, PDGFRA, CREG1, BIK, BMP7, MSI2, TNFRSF8, PLA2G7, CD34, PTGER3, HOXA9, PTPN1, PDIA3, NCOR1, S100B, WT1, HRH3, HSPA1B, NFE2L1, PPARG, RBP4, SLC22A14, CAPN2, IL18, CSK, TRADD, FOXC1, STAT1, TFPI, JAG1, TIMD4, SYNE1, KLF5, CBS, LSM10, PCSK5, RXRG, GGT1, ADAMTS9, EPAS1, FOXA1, CDKN1A, PLCD3, ACAT2, RASIP1, TMEM183A, CTSD, APLN, ZFAND6, RGS4, PRKCA, WSCD2, PRCP, SMAD2, GPR50, TLR6, OFD1, ZKSCAN5, ATP8B1, PDGFRB, SMARCAL1, XYLT1, ZNF260, CRHBP, SERPINB7, PTX3, SGK1, WDR37, BCAR1, POLG, PLCB4, SERPINE2, RGS2, NPC2, MEF2C, TCN2, RAMP1, CCR3, TEK, FSHR, ITPR1, KLK2, GABBR2, STEAP4, YEATS4, TRH, TNFSF4, ADH1C, PLG, ZP4, HIGD1C, TPH1, B2M, LTA, ADCY10, SLC17A3, YY1, RPA1, BAG6, TP53, FRS3, IL12RB2, ENO2, CLEC1B, HSD3B1, DPP4, NDFIP2, FOXO1, TDRD9, LDB3, EGR1, PREX1, QPCT, SLC22A1, NPM1, TOR2A, NR3C1, ATP5F1B, ATP2B4, RYR2, C1QTNF1, F13A1, CRLS1, ARG1, MEN1, ITGAX, KCNJ16, OXSR1, IL10RA, CLCN7, LNPEP, CFTR, TTN, IZUMO1, PIK3C2B, UTP4, ATR, SLC4A5, RLN1, GORASP2, MYB, BMAL2, CPLX2, CHGB, HSD17B11, ACBD4, SRSF3, FBL, FAM234A, IL4R, COL13A1, F12, THBS4, HBB, TSHB, HSPA4L, LMAN1, CYP27B1, GCH1, BDNF, BIN1, KCNA5, CHRM3, INHA, PSMA6, PYGB, DAB2IP, HHEX, PLTP, SLC22A12, TTR, CES2, MAPK1, TSHR, ASIC3, FBXO38, GNB4, MTNR1B, TPM3, HTR2A, SIRPA, IAPP, GNA14, NTRK3, AQP1, ROS1, OSMR, SFT2D2, TSLIG3B, NTSR1, PRKCH, NOX4, NR1H4, TGFBR2, CACNA1S, SELP, CCL25, NPAS2, SEMA6A, PPARA, TNFRSF11A, FAM135A, SP3, IL1R1, PDK2, PSMB9, MCC, APCS, GDF15, PCSK1, NCOA3, MT-ND1, NVL, G6PC3, CXCL14, MTR, PHLDA1, SDK1, PTPN22, TAT, FGFR3, NTRK1, COMMD5, ADAMTS13, PRSS8, SRC, MTOR, ZNF618, MAP3K7, SLC3A1, CDH5, TBX3, MT-CO2, ATP2B1, IL9R, JPH3, ST8SIA4, CD177, SPP1, ATP1A1, USP20, AGER, CCL11, ADRA1B, AVPR1A, CELSR1, CYP2D6, CASZ1, SLC9A4, PSEN1, PRKCD, PTPRN2, MC4R, APOA2, BZW1, CASR, MTHFR, MT-ND2, SOCS3, NAMPT, F11, APOM, EGFR, RRP9, TRPV5, FDFT1, HSD17B7, SLC16A8, DNPEP, FYN, CR1, CES1, SLC10A2, HLA-G, SMAD9, INSR, JUN, NME7, PHEX, GCLC, SEZ6L, ACADSB, GRK6, SYT2, MCCC2, HBEGF, ERCC2, ACTN2, HSPB1, PRL, CD36, PPP1R12C, DIDO1, OLIG3, LDHA, KLHL12, MAGI1, SLC22A3, IL10, SLC12A4, ARG2, PDZRN3, MS4A2, UCK2, MMP2, AKT1, CAMK4, ORMDL3, NUP88, NPR3, IKZF1, FLT1, NOTCH3, OPRM1, PSMA4, ADAMTS7, AHR, TRPV1, MCL1, INPPL1, SH2B1, IFNG, NDST3, ANPEP, ATP6V0D1, TRAPPC10, OC90, CYP17A1, MYL3, SHC1, TRIM4, OPTN, TBL2, IL6ST, PDE5A, CRYAB, IL23R, LRP1, VIM, GLRX, PAFAH1B1, FOXA2, ITGB1BP2, TFR2, TRPC1, ERGIC1, HOXB6, STAT3, IRAK1, GPR37, CDH13, STC2, VWF, GSTM1, ATP2A2, ZNF627, AP3S2, CST2, LDLR, B3GNT3, SLC15A1, FMR1, RBX1, GNG3, PRTN3, TAF3, BMP2, CTNNA3, PTH1R, CELA1, PACS2, SLC2A3, NCF1, BMP10, RAPGEF4, USF1, DCAF6, KYAT1, ADAMTSL5, RPS6KB1, GJA4, ANKRD55, MET, SAA1, DHX38, NMBR, NR1I2, INPP4B, GPR39, LEPR, TNFRSF1A, RIOK2, LIMK1, FNTB, TNNI3K, ARID3B, ADGRG3, VEGFD, FSTL4, TUBB, ICOS, IFNGR1, DAXX, CRIPTO, FBN1, THPO, MTHFD1, HLA-DQB1, CCR5, GRHPR, GJA1, KCNE1, SLC12A7, SAT1, UCP2, NUP210, KL, F3, IL9, APOC3, PRKAB1, CTNS, GPX1, MYO7B, S100A4, CHI3L1, MON1B, F9, NPY, RGS19, LIPG, TF, CPLX3, TBXA2R, NCF4, NOS1, CYP3A43, XYLT2, MMAB, CYP1B1, HLA-E, SLC6A18, CYP2C19, ATP2A3, BRS3, SOX6, PRKCG, ALDH1A2, PRLHR, PTK2B, AGMAT, SLIT2, SLC26A7, NPY2R, KCNJ4, RHOBTB1, CSMD1, ZC3H11A, TP73, OPN4, TYMP, CFB, HJURP, AKR1C3, AKAP10, MTAP, FMOD, LTBP4, PTH, NOTCH2, VKORC1, ALDH9A1, PAPPA, PRC1, ALDH2, JAK2, CDK5RAP3, CDKN2A, UBE2R2, APOC1, TTC39B, TPM1, PON1, MECOM, INVS, ACAA2, ABCA1, DRD2, ADORA2B, NCEH1, RAC1, CMYA5, OXGR1, DHFR, MAX, KYNU, SLC6A9, LIG1, DDR2, MCM7, ALOX5AP, COX5B, SLC9A3, PDC, SLC26A11, ADGRE1, HOXA5, LYZ, SNTB2, C5, FOXP3, EXOSC10, CTNNAL1, PTK2, SMTNL1, MST1, HBA1, LTBP2, LVRN, CTTN, CLCN2, ADGRG1, MLYCD, CDH15, CHIT1, PON2, ANGPT2, FGF9, GSDMA, TIPRL, MLNR, P2RX7, PRKAA1, GDF5, THADA, GAS7, IPO7, CLCNKB, CACNA1H, SHOX, PAWR, KCNJ8, ICAM1, SCD, HSPB7, TMPRSS6, ADIPOQ, ILDR2, ACSM3, SLC9B2, RCL1, VPS37A, SMAD5, TNR, SELL, SRSF9, SOX13, PLAT, CSRP3, HIF3A, HNF1A, ETV5, CALCR, BSND, RHOA, SMPD3, ALK, ZNF79, PTHLH, VOPP1, ACVR2B, LAMA3, CYP3A4, ADRB3, E2F6, CCKAR, PROS1, CYP3A7, ITGB3, SREBF1, FBXO7, TIMP2, AOX1, RABGGTA, WARS1, SERPINC1, MSX2, LHCGR, WNT1, BET1L, ABO, SLCO4C1, KCNJ11, ARL6, LRPAP1, FABP3, KIF26B, RARRES2, ARHGEF6, PSMB4, RFC1, VEGFA, CLCN5, CPB2, RGS12, PPFIA4, TBXAS1, CIITA, E2F2, RUVBL2, PALB2, PRELP, WNK3, WSB1, TAGLN, KLK3, NR2F2, EPOR, CD44, DNM3, KCNJ15, CNTNAP2, TRHR, VIPR1, SLC22A7, ADCYAP1, ZAN, CXCL8, SELPLG, SMOC1, LGALS13, MKKS, CCN2, APOC4, PDPR, TRAFD1, TRDMT1, PTPRD, OR2AE1, PDE4D, SLC7A8, LAX1, INSIG2, FUT7, IRS2, CACNA1E, NAT2, MOCS1, GSTM3, GNAI2, CMA1, CAPN1, ADORA2A, TIMP3, OLFM2, STAT4, APOC2, DIP2C, OPA1, MBL2, CLXN, LEP, TWF1, BGN, PDYN, CTF1, POU5F1, ADAM12, FKBP1B, ILK, TIMP4, SLC12A6, SDHB, GHRL, SLC15A2, TAC3, RASA1, PANX2, KDM5C, DLGAP1, KCNJ3, ATP1A2, ARHGAP6, SLC26A8, ADIPOR2, XIAP, CYP11B1, ZFAT, GOSR1, ACAA1, BCDIN3D, SCARB1, NFAT5, CLOCK, RACK1, PIK3R1, HPCAL1, PDK1, NR1H3, F5, BACH1, SLC6A19, EDN3, MAVS, SLC7A1, TAP1, SLC6A12, F10, HLA-DRA, RNF2, FURIN, TMEM26, ARSG, SPTA1, APOH, MTMR9, VPS4A, ACAT1, TCAP, ITGA8, FLT4, KLKB1, NR0B2, ANG, CCND3, SERPINA6, ARVCF, CRP, LDLRAP1, TGFB3, CLCNKA, SLC6A4, RASL10B, PLEKHA6, GP6, COL1A2, CCT2, PRDX3, PEPD, MPO, PLIN1, ITGAM, CDC42, SLC22A11, POU2F1, GNAQ, ABCC9, FKBP5, SLC12A2, EDIL3, F2RL2, NPPC, GPC6, NAA25, PMS1, GH1, PROM1, SLC11A1, TMCC2, PTTG1, OLR1, THSD7A, HLA-DRB1, XKR6, KHK, GPRC5B, SUN1, TMCO1, SLC19A2, ALAD, SEC16B, GSTT1, EGLN1, ATP6V1B1, MAOA, KCNJ14, CRTAC1, POGK, THRB, ITGA9, KCNMA1, SMAD6, SEMA3F, NPHP1, NOD2, ZBTB43, NCR3, DPT, SMAD1, EDNRB, BLTP1, SCGB1A1, AQP9, SOD1, MEGF11, HEXIM1, HLA-DQA1, SLC2A10, CYP1A1, BMP6, ESR2, HSPA1A, G6PC2, STX8, LMAN1L, BHMT2, CYP7A1, COL18A1, IGF1, MAPKAP1, PTGS1, CDH4, THRA, COL3A1, CLDN2, SERPINF1, PPARD, ARMS2, CAPN13, KISS1, PTPN11, CD14, ITPK1, NADSYN1, NPY1R, CAMTA1, PSMG2, ITGB1, CRNKL1, FUT2, PINX1, ENPP1, SLC13A2, CDKAL1, SUMO1, ITGAV, ATG16L1, EMILIN1, DMD, DRD5, FADS2, CETP, LAP3, CNTN4, ZGPAT, FGFR1, CXADR, HJV, PLA2G3, ZNF655, NRP2, NT5C2, SLC9A9, ATM, TRIB1, CRHR1, CYP1A2, LMX1B, UBC, KLF4, TGFA, SCNN1A, LRRC52, RNLS, FAS, NBEA, PROC, ALPG, BAX, SLCO3A1, SLC20A1, SLC2A12, DYNC1LI2, OPTC, STK39, SRD5A1, SLC4A8, NKX2-3, SLC6A7, FGF23, CX3CL1, HLA-DPB1, CCL2, RING1, BCR, CA11, LSP1, PDX1, TDRD5, GREM1, LPIN1, ETNK2, FTH1, KLC1, AGXT2, HNRNPR, OSTM1, WRN, SOX7, GSK3B, ANAPC4, SGK2, CEBPD, NDST1, SMARCA2, ACTG1, FABP1, CALR, DCPS, DIO1, LGR5, BMAL1, ZYX, OS9, SLC12A5, FUT1, HSPD1, CD247, GNA11, OGG1, SOCS1, PRKCZ, LMNA, MGP, PNMT, LTC4S, RAB6C, MYL2, ARID5B, CAV3, NFATC3, DNASE1, GPR87, FADS3, CYBB, TSPAN9, PCSK6, CALD1, TPH2, VTN, KCNK3, REG1A, CLEC2D, SORCS2, ATP10A, APP, FGF2, OSGEP, KLF2, CAPN5, CALCRL, IGF2, NOTCH4, BSN, PAK3, TSPAN8, TGM2, CUL9, NOP56, GATA4, HLA-A, STOM, NR0B1, CCDC89, PPP1R12B, GPR161, RYR1, KNG1, LGALS2, IL13, SLC26A6, SLC2A2, PNLDC1, HSD11B1, SLC4A4, MAEL, MOCOS, GOLT1A, CAMK1D, VCAM1, ECHS1, TOMM40, GSTA1, FAM78B, VANGL2, PLCD1, KLHDC1, ELOC, AKAP13, IL5, CALB1, IL6, TNFRSF12A, TNNI3, IRGM, DES, HDAC2, MMP8, SLC22A5, GIPR, COLEC11, PRKCB, EPO, CASP3, PTGS2, CTNNBL1, CYP4F2, PBX1, HTR2B, CX3CR1, MYH9, KCTD15, ARHGEF1, ROR2, IL1A, GCDH, SBF1, NEGR1, RHCG, CD40, PFN1, CTNNB1, LPL, CCN1, CSF2, REST, MS4A15, CPE, TYROBP, CGA, MAP3K3, CLCN6, PDE3A, CDH3, SLC14A2, MPRIP, C4A, GSTM4, MAP3K8, POMC, LPA, FKBP4, PTER, TRPM6, TIMELESS, PTGER4, RTBDN, SDF2, WWP2, RBPJ, PLA2G2A, CUBN, GRK2, SREBF2, CACNB2, RASL10A, CCK, BBS1, ERAP1, TOR1A, PRRX1, CXCL10, KLK1, PHB1, NKX2-1, ALOX5, GPRC5D, KCNB1, MYOD1, ULK4, FGFR2, BCL7B, NR2F1, CD164, BLZF1, KITLG, MOS, GNG4, SNRNP35, ZMIZ1, MMP9, MED28, SERPINA1, HAVCR1, SLC4A1, ABLIM1, PYGM, KDM1B, FGF5, HOXB2, BMPR1B, MTPN, NFE2, TRPM2, AHCY, TBCD, TNFSF10, GLO1, ARNT, LRP8, PROCR, IGFBP1, IL12B, CTBP1, KCNJ5, CEBPB, CXCL16, IGFBP3, FTO, BYSL, PRG2, CAV2, MAPK8, CYP11A1, TCF7L2, FBLN5, GUCA2B, CAPNS1, NPPB, SLC2A4, UBE2G1, AGTRAP, ROBO4, GDNF, AP3D1, SDC1, REN, PLEKHA7, CARD14, FADS1, VIP, IL15, TNFRSF11B, MCOLN1, HSPA8, ARHGEF3, MYBPC3, TRPC4, RGS20, ADRA1A, SORD, NEXN, AVPR1B, TIE1, PRKAG2, PTPN2, ALB, OGDHL, APOA5, MAMSTR, NDUFAB1, SLC14A1, MRTFA, ELOB, PMPCA, PECAM1, IL2, KCNH2, COL4A1, MYBPH, IL1RN, CTLA4, SRD5A2, MTTP, NPR2, VIPR2, PSMB8, CCR2, RASGRP3, TNFSF12, ATXN2, SPACA1, RABIF, FOXO3, LAMP3, CAV1, THBS1, TINAGL1, DUSP1, SLC30A8, SLC7A5, SLC19A1, DDAH1, HMGB1, YWHAB, CAST, AADAC, MTCH2, CPT2, EP300, INS, SPTBN4, NRAP, PKD2, KCNQ1, ITGA2, S100A1, GDF2, CNNM2, RENBP, TCF25, ELANE, HLA-DPA1, RYR3, HAMP, HOXD11, KCNJ1, ALOX15, CNP, KIT, APOL1, GBA1, CYP21A2, MAP3K2, SDHC, MEFV, TADA1, PRDM8, TMEM18, FRS2, AOC3, NQO1, DNAJB9, APOA4, SOCS6, GPT, CNN1, PTGFR, CRY2, LCN2, SLC35G5, GHR, ADRA2C, PPP3R1, MMP3, FASN, AHSG, LBP, TFF1, SMAD3, MGST3, SCNN1D, ABCG8, SH3BP4, CPT1B, ZNF300, CTCF, ZFP30, SOST, DOCK7, IGF1R, KISS1R, KDR, GJA5, OSTF1, FOLH1, CCL20, HMOX1, P2RX4, IL3, TAOK1, TOPBP1, SORBS1, BCL2L1, SLC5A1, SLC26A4, PIGG, GNA12, OTC, TFRC, F7, MAPK3, APOA1, CXCL12, SLC6A5, PML, FOLR2, DLX4, HK1, MTRR, TGFBR3, ERAP2
